Source: Rummagene, which extracts columns of genes from supplementary tables. Genes are given as human symbols even where the study used another organism, and not in the table's order.

Genes (55): AR, ATM, BABAM1, BCOR, BRD3, CALR, CCND2, CDK12, CDKN2B, CREBBP, CTNNB1, DDR2, EGFR, ERBB3, ERG, EXT1, FANCB, FANCM, FH, GALNT12, GLI2, H3-3B, HOXB13, IKZF1, KAT6B, KIT, LMO1, MAPK1, MED12, MPL, MUTYH, NEIL1, NFKBIZ, NRAS, OGG1, PDGFRB, PMS1, POT1, PRKDC, QKI, RAD54B, REL, RICTOR, RPA1, SDHAF2, SH2B3, SMAD4, SOX2, STAT6, TCF3, TLX3, TRAF7, UROD, WRN, XRCC4
Column: bmjonc-4-1-s001.docx-1-ABCB11

Genes (55): ARAF, ATR, BAP1, BCORL1, BRD4, CARD11, CCND3, CDK4, CDKN2C, CRKL, CUX1, DICER1, EGLN1, ERBB4, ESR1, EXT2, FANCC, FAS, FLCN, GATA2, GNA11, HABP2, HRAS, IL7R, KCNQ1, KLF2, LMO2, MAX, MEF2B, MRE11, MYB, NEIL2, NKX2-1, NRG1, PALB2, PHF6, PMS2, PPARG, PRSS1, RAC1, RAF1, RELA, RIF1, RPTOR, SDHB, SH2D1A, SMARCA4, SOX9, STK11, TCF7L2, TMEM127, TRIM37, USP28, WT1, XRCC5
Column: bmjonc-4-1-s001.docx-1-ABL1

Genes (55): ARHGAP35, ATRX, BABAM2, BARD1, BLM, CASP8, CCNE1, CDK6, CEBPA, CRLF2, CXCR4, DIS3, ELANE, ERCC1, ETV1, EZH2, FANCD2, FAT1, FLT1, GATA3, GNAQ, HELQ, ID3, ITK, KDM5A, KLF4, MAF, MBD4, MEN1, MSH2, MYBL1, NEIL3, NKX3-1, NSD1, PHOX2B, PNKP, PPM1D, PRKN, PTCH1, RAD21, RARA, RET, RINT1, RSPO2, SDHC, SLC25A13, SMARCB1, SPOP, SUFU, TDG, TMPRSS2, TSC1, USP8, XPA, XRCC6
Column: bmjonc-4-1-s001.docx-1-ACVR1

Genes (54): ARHGEF12, AURKA, BCL11B, BMPR1A, BRIP1, CBFA2T3, CD274, CDK8, CHEK1, CRTC1, CYLD, DIS3L2, EME1, ERCC2, ETV4, FAH, FANCE, FBXW7, FLT3, GATA4, GNAS, HFE, ID4, JAK1, KDM5C, KLLN, MAFB, MCL1, MET, MSH6, MYC, NF1, NOTCH1, NT5C2, PAX5, PIK3C2B, POLB, PPP2R1A, PTEN, RAD50, RASA1, RHBDF2, RIT1, RSPO3, SDHD, SLC34A2, SMARCE1, SRSF2, SUZ12, TNFAIP3, TSC2, VEGFA, XPC, YAP1
Column: bmjonc-4-1-s001.docx-1-AKT1

Genes (54): ABRAXAS1, ARID1A, AURKB, BCL2, BRAF, BUB1B, CBFB, CD79B, CDKN1A, CHEK2, CSF3R, DAXX, DKC1, ENG, ERCC3, ETV5, FANCF, FGFR1, FLT4, GATA6, GPC3, H3C2, IDH1, JAK2, KDM6A, KMT2A, MAP2K1, MCM8, MGA, MTA1, MYCL, NF2, NOTCH2, NTHL1, PAXIP1, PIK3CA, POLD1, PRDM1, PTK2B, RAD51, RB1, RHEB, RUNX1, SERPINA1, SLX1A, SMC3, SRY, TAL1, TERT, TOPBP1, TSHR, VHL, XPO1, ZNF217
Column: bmjonc-4-1-s001.docx-1-AKT2

Genes (54): ARID1B, AXIN2, BCL2L1, BRCA1, CBL, CDC73, CDKN1B, CIC, CTCF, DCLRE1C, DMC1, EP300, ERCC4, ETV6, FANCG, FGFR2, FOXA1, GBA1, GREM1, H3C3, IDH2, JAK3, KDR, KMT2D, MAP2K2, MDM2, MITF, MTAP, MYCN, NFE2L2, NOTCH3, NTRK1, PBRM1, PIK3R1, POLE, PRF1, PTPN11, RAD51C, RBBP8, RHOA, RNF43, RUNX1T1, SETBP1, SLX1B, SMO, SS18, TAL2, TENT5C, TET1, TP53, U2AF1, WAS, XRCC1, ZNRF3
Column: bmjonc-4-1-s001.docx-1-AKT3

Genes (51): AXL, BCL2L12, BRCA2, CBLB, CDH1, CDKN1C, CIITA, CTLA4, DDB1, DNMT3A, EPCAM, ERCC5, EWSR1, FAN1, FANCI, FGFR3, FOXL2, GEN1, HMBS, IGF1R, JAZF1, KEAP1, KRAS, MAP2K4, MDM4, MLH1, MTOR, MYD88, NFKBIA, NPM1, NSD2, NTRK2, PDCD1LG2, PIM1, POLH, PRKAR1A, PTPN14, RAD51D, RBM10, RHOH, RNF8, SBDS, SETD2, SLX4, SOCS1, STAG2, TET2, TP53BP1, UBE2T, XRCC2, ZRSR2
Column: bmjonc-4-1-s001.docx-1-ALK

Genes (53): ASXL1, B2M, BCL6, BRCC3, CCND1, CDH4, CDKN2A, COL7A1, CTNNA1, DDB2, DOCK8, ELOC, ERBB2, ERCC6, EXO1, FANCA, FANCL, FGFR4, FUS, GLI1, H3-3A, HNF1A, IGF2, KAT6A, KIF1B, LIG4, MAP3K1, MECOM, MLH3, MUS81, NBN, NECTIN4, NFKBIE, NR0B1, NSD3, NTRK3, PDGFRA, PML, POLQ, PRKCI, RAD52, RECQL4, RHOT1, ROS1, SDHA, SF3B1, SMAD2, SOS1, STAT3, TFE3, TRAF3, UIMC1, XRCC3
Column: bmjonc-4-1-s001.docx-1-APC

Paper: PMC12164326
